Paper: PMC7927137
Gene lists read by software from the paper's tables and supplementary files (Rummagene). Names were converted to human gene symbols, whatever the organism studied; row order is not kept.

Column: cells-10-00460.nxml--Sirtuins
Caption: different subcellular compartments [2,18,37,38,39,40]. In mammals, the SIRT family consists of seven isoenzymes, SIRT1-7 (**Table 1**)  The class, functional activity, molecular mass and chromosomal location of seven human SIRTs (SIRT1–7)SIRT1SIRT2SIRT3SIRT4SIRT5SIRT6SIRT7
Genes (7): SIRT6, SIRT1, SIRT7, SIRT5, SIRT4, SIRT2, SIRT3
